Source: Rummagene, which extracts columns of genes from supplementary tables. Genes are given as human symbols even where the study used another organism, and not in the table's order.

Genes (5): NUCLEOLIN, NDUFA5, SUPT20H, CKLF, TBL1XR1
Column: v1.xml-Table_1-AO_OTA_classification

Paper: PMC8044060
